Gene lists read by software from the paper's tables and supplementary files (Rummagene). Names were converted to human gene symbols, whatever the organism studied; row order is not kept.

Genes (13): ARL14EP, BMF, CD109, ESR1, FSHB, GDAP1, GREB1, HOXB9, MLLT10, SRP14, SYNE1, VEZT, WNT4
Column: v1.xml-Table_1-Gene3

Paper: PMC13731784
